Source: Rummagene, which extracts columns of genes from supplementary tables. Genes are given as human symbols even where the study used another organism, and not in the table's order.

Genes (46): DGUOK ETNK1 DTYMK ROS1 PTPRD NME8 CDKN3 CTDSP2 AMHR2 NCK1 AXL DCLK1 CPNE3 TRPM7 BCR PDK4 CRIM1 PLK4 MAP2K7 PI4KA TPK1 MTMR4 SYNJ2 BUB1 JAK2 CDK12 RPS6KA3 CDKL2 CSNK1A1 PIK3CD GK CKMT2 ADK MYO3A TJP2 PPP2R2C DDR1 CTDSP1 MET PRKDC NEK2 PTP4A2 STK17A PBK NUCKS1 CHEK1
Column: srep32353-s8.xlsx-DS-AF_Amniocytes-Unnamed_1
Caption: Supplementary Table S7

Genes (13): TRIB2 NEK7 KDR NT5E RSPO3 DUSP2 CDK9 PLK2 CLK1 PRKD1 PRKCI DUSP6 GNE
Column: srep32353-s8.xlsx-DS-iPSCs-List_of_Differentially_Regulated_Kinases_and_Phosphatases_in_Induced_Pluripotent_Stem_Cells_From_Human_Fetuses_with_DS
Caption: Supplementary Table S7

Genes (9): PFKL PXK RSPO3 CDK10 PPM1K CMPK2 EYA2 MEX3B EPHB1
Column: srep32353-s8.xlsx-DS-Neurons-List_of_Differentially_Regulated_Kinases_and_Phosphatases_in_Neurons_From_Human_Fetuses_with_DS
Caption: Supplementary Table S7

Genes (19): PTPRO STK32B CAMK4 CLK3 TNIK DUSP8 WHR1 TRIB2 PLPPR3 DUSP4 PDXK PLPP3 PIK3C2A DUSP1 PTPRM TNS3 PRKCB PHKG1 FGFR4
Column: srep32353-s8.xlsx-DS-Cerebrum-List_of_Differentially_Regulated_Kinases_and_Phosphatases_in_Post-Mortem_Cerebrum_From_Human_Fetuses_with_DS
Caption: Supplementary Table S7

Genes (10): NME5 PDXK PI4KA PODXL CSNK1E CDC42BPB PPP1CC PLK2 NTRK2 MKNK2
Column: srep32353-s8.xlsx-DS-Cerebellum-List_of_Differentially_Regulated_Kinases_and_Phosphatases_in_Post-mortem_Cerebellum_From_Human_Fetuses_with_DS
Caption: Supplementary Table S7

Genes (174): RPLP2 UBA1 SH3BGR LTV1 PSMA6 USP6NL ZC3H4 REPS1 VAMP8 S100P CISD1 PSMA3 RAI14 BEX2 DAP3 TUBB6 EIF3H COX6C PDZD11 ECHS1 USP43 MPHOSPH10 TRIR LDHB SPRR1A VSIG2 TOMM6 NUCB2 RBBP8 FBXO34 CWC22 KANK2 CEBPZ KRT23 H2AZ1 COX6B1 RNF145 RPS19 HSPA1B AHR PPP3CB PSMD14 SLTM TUT7 SF3B2 LCE3D NXN CUTA RHOBTB1 DMXL1 PPARGC1A UIMC1 ST7 NDUFB5 CTTNBP2 CHCHD4 RPL13A EDF1 CLIC6 BIRC6 BPGM CSE1L ATP5F1A DYNLRB2 CCT6A ZWINT MFAP1 C9orf85 ANAPC13 EIF3A HMGN3 RPS14 CAV2 KPNA2 BET1 IK DEK IDH1 RABGAP1L HSD17B4 PAF1 MRPS27 TSLIG3B MMD RRM2 DRC9 KRT14 SLC40A1 GLRX5 NUP153 SPINK5 CRNN ELOVL5 SOD1 DNAJA1 DDHD2 COA3 SEPHS2 SCGB3A2 PSMC3IP NRDC HCFC1R1 CFAP298 FANCL THAP11 MALSU1 KLHL2 PAAF1 TCF12 RPL3 SPRR2G MRPS6 NOL7 SNRNP200 USP3 UBP1 COX7A1 HMGB1 SCGB3A1 PRMT5 CNKSR1 SET BOD1 CFAP36 SON MAGED1 GMPPA SLC25A5 ATP5F1B SELENOK TIMM9 NOL11 PSMC2 HOPX COX8A CEP112 RPL11 IFIT1 AGTPBP1 LIN37 PRSS3 PCP4 RAB21 UAP1 ALDH1A1 TNNT1 AKAP9 PNN RPS4Y1 NME1 EIF3K ATP5MJ TMSB15B NUP107 UBA52 IMPDH2 NOP58 CCT4 TRA2A ZFP30 CRYM NUDT15 PAPSS1 RARS1 UTP6 NDUFS5 SPAG5 COX5A BBIP1 TENT5C VTI1B KRT24 TYW3 IDI1
Column: srep32353-s4.xls-DS-AmnioticFluid-Unnamed_1
Caption: Supplementary Table S3

Genes (177): SIRPB1 CMTR2 HAND1 PHGR1 TRIM6 RALA ACTL6A TMEM45A PITPNB SPIN1 CAST SFPQ LSM3 GRHL2 GTF2I ADAMTSL5 ANXA7 BICRAL CHMP4C PRELID3B TAX1BP1 TUSC1 YWHAZ SNRNP27 RTN4 ITGAV FAIM ZNF565 HLA-A S100A8 SERINC5 NUDT19 JRKL ATP5F1E FMR1 NET1 PDCD5 NMD3 UBAP2 CREG1 DNTTIP2 RDH14 SUMO4 LARS2 PKN2 RDX PNRC1 FHOD1 PDHX RBIS COPS2 ACTL9 ATG3 ARHGAP18 PLS3 UBXN4 RBBP5 RHOT1 SOX9 SNAI2 LRRC1 MSMO1 SNX7 SLC66A2 TNFRSF1A TCP1 HOXA2 TNFRSF13B FAM9B HIF1A PDE12 UBQLN2 ZC3H15 ZNF44 PDSS2 FKBP3 WEE1 ERH SEMA4B YWHAE GOLPH3 PTMS ABCE1 CACYBP CLIC4 METTL5 P4HA1 ZCCHC7 ASB3 TEDDM1 NOG SERPINB2 ZFAT RTRAF RAB7A KRT4 VGLL3 ACVR2A HOXC6 ZNF260 ALKBH6 UBL3 KANK4 PRDM7 LYSMD1 SRP9 S100A6 FAM217B RAG1 CDC16 GMNN PIBF1 GLDC NDUFB1 ARRDC3 DENND1C UPK1A WDR82 GINM1 SGCE HAT1 GPR137B KLHL34 ZIM2 CNN3 VPS26A HNRNPK SUCLA2 MAT2B POMP RBP2 NDUFA1 VPS4B GJB4 BBS10 CXCR2 RALYL SPP1 MRPL50 PPM1D PCNP CCNJL CCNG1 PEA15 OSBPL9 PHF10 TSPAN13 SFXN1 CPNE3 EPS15 FBXL5 CDIPT TCERG1 FEZ2 EIF1AY SNX3 TASL LYG2 PRR11 EPB41L1 MIX23 BTF3L4 NT5C3A HSPA1L TTC32 CST7 ETFRF1 AMD1 DNAJC15 OARD1 TAF1D NR3C2 GNPAT TOB1 SDCBP RBM4 GSKIP
Column: srep32353-s4.xls-DS-AmnioticFluid-Unnamed_5
Caption: Supplementary Table S3

Genes (178): FGG KMT2A CER1 PYGM IGFBP4 ALDH1A1 LEFTY2 ARL2BP VWDE OLR1 CGN CHST9 RSPO3 ACTB MAT2A CSTB SERPINA1 USP16 KLHL24 TMEM50B SLC7A7 CDA PRKD1 UCMA FOXG1 IGDCC4 TFF1 RPAP1 FAM124B GART CCL26 AMH RBP4 SCAF4 TTC3 MGST2 CRYZ KNL1 FGB PMP22 SCN4B FBXL15 KCNK6 ACTN3 KAT6B GATD3 STC2 CST1 SIAH2 BRCA2 PF4 TBC1D8 USP25 SAMD1 HSD11B2 RAB17 VSNL1 CEBPZOS PWP2 DDIT4 GSAP APOA2 ABHD12B ACKR3 B3GNT2 RASGRP2 TYW2 ATP6V1A ZNF480 ZNF560 TXNIP TTR NODAL PDE9A LIAS PAQR6 SLC37A1 SNAP23 FOXQ1 NFKBIZ ATAD5 LRRC3B CAT CTSF MGARP APOA1 LPAR3 PRKCI H2BC5 SLC40A1 F2RL1 COA7 TRIM52 KRAS PPP1R17 CXADR FAM20A ZFR H2AC6 UTF1 TNFRSF10A ECHDC3 KCNK12 KIT RBM43 TCIRG1 MEIOC CDK9 PBX3 KIF1A PCNT HOXC6 GAS2L3 CCDC160 HPN TET1 HPS3 SLC38A5 TYW3 PCSK9 SLC27A3 SUPT16H PTCHD1 KCND2 BOD1L1 ZNF667 KDR TSTD1 NCAN CPEB4 ZNF141 SYT1 ITGA6 TRIB2 TSPAN4 TMED2 UTY SLITRK5 NNAT ADGRA2 PLBD1 GATA6 UGT8 AMN1 GPR143 P4HA1 TIMP4 MAN1C1 ADRA2A TMPRSS2 AMOT RYR1 TIMP1 TRIM61 CCDC141 LARP4 INHBE NLRP2 PRSS8 EPRS1 PNPLA3 LDAF1 NPPB FXYD5 ACE2 PHLDA3 PSME4 BRINP1 DYSF PAXBP1 ZNF695 TERF2 EPSTI1 RHBDL1 MACROH2A1 UGCG FBXL6 LBH
Column: srep32353-s4.xls-DS-iPSCs-Neurons-Unnamed_1
Caption: Supplementary Table S3

Genes (183): ZNF485 EGR1 COL3A1 ID2 POU5F1B TAF1A HOXB3 DRC8 PHLDA1 MT2A NEK7 POU3F2 AMIGO2 NEMP2 WLS ADGRL4 LRRC17 CREB5 RGS20 DLX1 EREG COL1A2 ID4 CASP7 SLAIN1 FOS MMP1 BAALC ACTG2 CCL2 COL6A3 EGR2 CCDC92 TAC1 ST6GAL2 FZD10 ZNF248 FOXD1 LY6E DIRAS3 TXNRD2 MYL9 ZNF620 KCNN2 COL5A1 SNAI2 ACTA2 MAFF GARIN1B BBS7 SCG2 SMIM11 GEM TAGLN3 TAGLN SUMO4 CXCL6 SERPINE1 PCDHB14 ANXA1 MMP9 SPARCL1 EMP1 ARC SHISA3 LIMCH1 NPY RAB40B INHBA GTF2F2 MT1F KIR2DL3 TMSB15A NCEH1 FOSL1 HNRNPCL1 PRRX1 ZNF596 NPHP3 PLK2 CHCHD2 COL1A1 ZNF239 NPAS4 INSM1 TNFAIP6 GNE MICU3 CNN1 EGR4 SUSD5 GLB1L3 COL11A1 ZIC1 SORBS2 USP43 ANXA3 ZNF677 GLIPR1 SEMA3C PLAT CXCL5 ART3 TWIST1 CCDC112 CTHRC1 SVIP PTX3 DUSP2 COL8A1 CDH6 TCEAL2 EGR3 AHR A2M CLK1 MAGEH1 PACS2 JUN RGL1 ZNF571 TSLP ZNF420 NEXN NNMT SLC30A1 LGALS1 TNC HOXB2 RTKN2 PCDHB3 ARAP2 HES1 EOGT PLEKHM3 CENPQ IGFBP7 PCDHB10 SFN SPRTN APOBEC3B IRX1 IER3 GRM3 CAVIN3 CH25H SOAT1 C1D SLC38A6 GREM1 GLCE R3HDM2 CAV2 VGLL3 ZNF37A TGFBI DAZL SLC39A4 POSTN MMP10 TGFB1I1 BEX5 THBS1 MSX1 TMA16 MICA KLF10 CXCL1 USP45 PCDH8 PCDHB16 PLAU CAV1 PIR CAPN6 NT5E DUSP6 RGCC COL7A1 TTC7B EMP3 SGMS2 PHLDA2
Column: srep32353-s4.xls-DS-iPSCs-Neurons-Unnamed_5
Caption: Supplementary Table S3

Genes (177): LRRC10B CEBPB DCDC1 SLC39A12 CFAP52 QNG1 SERF2 ZNF442 EYA2 ADRA2A LGALS3 CRYZ IRX2 SCPEP1 LRRC34 ZNF404 CFAP126 S100B UBE2G2 HOPX HHAT MRPL39 NNAT WIF1 MAMDC2 PKIB IGSF5 ITSN1 PARM1 IL10RB NPTX2 NFIB KLHL35 IFI6 TYW2 AMH FHIT ZNF880 BHLHE22 LIN28A SPATA17 RSPO3 GDPD2 SLC27A3 FANK1 SULF1 IFI44L RSPH1 SLC40A1 HEMK2 ZIC1 TRIM22 SMOC2 PDE12 CFAP298 FAM81B IGFBP6 PCP4L1 PLP1 SH3BGR BRINP2 SLX9 TM6SF1 AKAP14 ZNF620 CFAP70 DRAXIN CTSF TIMP1 CFAP95 PWP2 ABI3BP POSTN GPCPD1 NEUROD6 YJEFN3 GSTZ1 CAPSL PWWP3B LAMB1 SLC43A2 ZFP14 SHISA6 TSTD1 YBEY SPATC1L CSTB DDIT3 UNC80 FZD10 MT1F SLC44A2 MMP1 PITX2 ZNF709 TMEM132C GRAMD2B SDHAF4 APOA1 TRPM4 DNAI3 NID2 LGALS1 THOP1 TNFRSF12A GRM3 CA2 PTN CFAP300 SAMD3 PCP4 YPEL4 PFKL S100A10 NMU BLZF1 ACTC1 ZNF441 CLIC6 ART3 SCG2 HSCB STOM TTR IGFBP7 FOXO6 INHBB RRP1 CTHRC1 PDIA2 H2AC6 SDSL MEP1A DYNLRB2 ZNF426 SPMIP6 DNAJB2 FKBP2 PDE9A COL18A1 MIX23 STC2 TYW3 SETD4 CDK2AP2 ZNF280D TRIM52 CIB1 ZNF467 CSRP1 ARRDC3 ADAMTS1 EFHD1 ZNF44 NPNT FBXO15 ZNF763 CAT SERTM1 CXADR RWDD2B MATN2 ARHGEF6 NHLH1 PMCH C6orf52 JAM2 HTR2C MAN1C1 SUN2 GPC3 ZNF667 PYROXD2 RIPPLY3 ANXA4 SLC16A6 SLC16A9
Column: srep32353-s4.xls-DS-iPSCs-Neurons-Unnamed_9
Caption: Supplementary Table S3

Genes (184): DAPL1 CRYBA2 ERICH5 RORB GABRG2 CNTNAP5 HMGA1 NDP CYP1B1 BEX5 DNAJC15 PGGT1B ZNF562 MGARP NAV3 DOCK10 MYB ACTB ANKS1B FNDC9 SIAH3 ZNF439 CHCHD2 SENP7 ZNF239 CMPK2 UNC5D OSTF1 GAD2 SH3BGRL2 PNOC OPN3 TDRD7 ALB CRYBB1 DLX6 LIG1 RPS23 APOC3 CXCR4 ALDH1A3 TCEAL2 ZEB1 CAPN6 SLC6A1 POU6F2 BHMT LIM2 ZNF675 PEG10 HAPLN1 PXK GABRB2 ARFIP2 TSPAN2 MEX3B ZFHX3 SCGN SERPINA1 NELL1 ATAD5 SFRP2 DPP6 ATOH7 SALL3 ALKBH3 CRYBA1 TGFB2 WDR36 GAL DLX2 C14orf39 FGG EPHB1 LY6H CRYGC PHACTR3 FHL1 SEMA3C HBE1 FAM181B CLEC4F PDE4B LRP2 AGTR1 DKK1 ACTG2 DLX5 CRYGS DACT1 APC CRYBB2 VSNL1 CRYAB ZCCHC12 LHX8 ZNF248 LCA5 SYBU ZNF37A CRYAA STRN4 PPM1K CRYBA4 YTHDC2 LMO1 PRSS23 TANC2 CRYBB3 EBF1 FOXG1 VGF GSX2 ZNF680 SPINK1 GPR88 HSD17B2 ALDH8A1 AMBP NAPA MGP GABRA1 POU4F2 USP51 CDK10 ISL1 NOVA2 MYT1L VAX2 UBR4 NTS ASCL1 RGS17 GPR22 PTBP2 CHN2 VCAN GABRA3 CBLN2 ATP6V1B1 MAGEH1 KLF8 CFL1 AHSG SIX6 APOH MAB21L1 LY6E DCT FAR2 ELAVL3 THEM6 MAPT OTP CALB1 SLITRK6 CDC42 PMEL C22orf42 CDH11 NEGR1 ADAMTS17 CTXN1 SLC35D3 TKTL1 ZMAT1 ZNF485 MMRN1 NRXN1 SCN2A MAN2A1 TMTC4 RBFOX1 TUBB4A ALDH1A1 MOXD1 FBLN7 NRXN3 TAC1 GPR160 CENPT SLC1A3 AKR1C2 TYRP1
Column: srep32353-s4.xls-DS-iPSCs-Neurons-Unnamed_13
Caption: Supplementary Table S3

Genes (118): CX3CR1 NME5 NTS HOPX SALL1 NSMF SOD1 TTC3 CALM3 NEFH TF CSTB INHBB RIT2 NTRK2 BBOX1 AGAP1 PLPP3 CALB2 PLP1 TPPP PDXK PSMG1 TPPP3 WFDC1 SPTAN1 FGF1 L1CAM MT3 OLFM1 ATN1 NKX2-2 SLC17A6 MEIS2 AQP4 TUBB4A KCNJ16 LY6G5C C2CD2 CDC42BPB HSPA1B APOD DNAJC12 CSGALNACT1 SF3A2 ENC1 ZNF580 SLC4A3 CHODL MFHAS1 AGT GPR17 PLK2 SDAD1 MAB21L2 KIF3A PCSK1N CRYZL1 GABRB1 FOXA1 S100A13 NCAM2 KHDRBS3 EN1 NACAD THBS2 SERPINE2 VSNL1 NEFL LTN1 EPB41L1 MBP SYN1 MOCS2 PRR36 DNM1 ACHE ATP1A3 IFI27 ASS1 NPY1R STAG3 AP2B1 SCRG1 PPDPF SLC37A1 OMG GET1 PIGP LMO3 DONSON TMEM231 TAF10 SLC12A5 FXYD7 SYNGR3 DAAM2 EN2 SV2A RBM42 NRIP1 DYNC1I1 CST3 CNTNAP1 ATP5PO PMP2 ZNF365 CALY GABBR1 CENPT PAQR6 RAB31 CACNA2D3 ALDOC PTTG1IP VAMP2 CRABP1 RAP1A
Column: srep32353-s4.xls-DS-Cerebellum-Cerebrum-Unnamed_1
Caption: Supplementary Table S3

Genes (120): MKNK2 CA2 PRND PRDX4 CXCL12 EIF5A PCOLCE FLRT2 PODXL UBA2 COL3A1 HERPUD1 PPP1CC ZIC3 FSTL1 SLC13A4 NID1 LRRC17 OLFML3 RO60 DAB2 CHSY1 TAGLN COL1A1 SELENOP ARID5B PDGFC ST18 HMGB2 IGFBP7 SOX11 H2AZ1 DSP EIF3E ZNF91 SERPINF1 ARGLU1 CSNK1E CLDN5 COL1A2 TPM1 NID2 TENM3 SERPIND1 HBB ADNP HECA LAMB1 COX7A1 COL6A3 GAS1 RARRES2 LAPTM4A CDH5 BTBD8 CALB1 POSTN CNOT7 BZW2 FXYD1 FN1 FOS ARHGAP29 CNTN1 ITPR1 PLBD1 SUMO4 PTGDS PI4KA COL5A1 SMARCE1 CBLN1 SLC6A1 ISLR DAP3 CEMIP PSENEN LUM CLEC3B HBG2 SRPRB IFITM1 NEUROD6 NDUFA5 ACYP1 TPBG POLR1D SPP1 GALNT11 C8orf33 IFITM2 LHFPL6 LAPTM4B SOSTDC1 COL15A1 AQP1 FOXO3 NDNF RBP1 TTR LY6H OGN DCN LAMC1 CDH11 MSX1 MYL9 RUNX1T1 FBLN1 MAB21L1 COLEC12 ANXA2 ENPP2 LHX1 SP3 MYL12A HLA-DPB1 FOLR1 SLC7A11 FOXC1
Column: srep32353-s4.xls-DS-Cerebellum-Cerebrum-Unnamed_5
Caption: Supplementary Table S3

Genes (120): GATM ATP1A2 CDO1 GTF2H5 LMO2 PCP4 APP GPX3 RPS27L GABRB1 RGCC LTN1 RALYL TNC ERBIN CALB1 DBI LRRC17 CSTB PIK3C2A ID1 HADHB HTRA1 SUCLA2 ATP1B1 GFAP TRIM9 UQCR11 CX3CR1 PENK LHX2 ANXA5 CCT8 PAM IGFBP7 CLU DONSON TNS3 TENM1 ATP5PF SCRN1 RACGAP1 GPX7 MSN PON2 RIN2 RGS7 NEFM PIGP SERPINE2 HSD17B12 SPP1 MZT2A CRYZL1 MT2A PDXK TTYH1 SERPINI1 DYNLT3 TAF11 TPPP LAPTM4B AP5M1 NEFL FAM107A MTX2 LPL GJA1 HSPA13 HPCA PALLD CSGALNACT1 GET1 MRPL3 SUMO3 PHGDH PTTG1IP TTC3 DDAH1 CADPS HOPX PRDX4 CFAP298 TMEM50B SSBP1 DMXL2 SPARC CXADR MORC3 SCRG1 B2M UNC119B DOP1B ID4 BTG3 SOX9 ATP5PO NDUFA5 PDE9A SLC1A3 SOD1 METTL5 CD99 NFE2L2 USP16 SLC17A6 PTN PTPRM NPY PLPP3 PRKCB BTBD3 NRN1 TMEM123 IFI27 HLA-C NPTX2 A2M RNF138 TRIB2
Column: srep32353-s4.xls-DS-Cerebellum-Cerebrum-Unnamed_9
Caption: Supplementary Table S3

Genes (115): MZB1 SLC22A8 DNAJB5 FLRT2 PLXNA2 TAF9 NEUROG2 BCL11B HBG2 PALMD CYP4A11 SRM SLC38A1 DAB1 SOX12 H2AC17 PCDHGA9 POLR1D ABCA1 CYP26A1 TBR1 ANXA2 ACKR3 CLCN4 RBP1 FGF12 GNB1 TXNIP DUSP1 LDB2 ITIH1 TOX ITPR1 TMEM131L FKBP10 SMARCA2 FOLR3 CLK3 PAMR1 FGFR4 REXO4 COL1A1 CTNNBL1 CSRNP3 SLC25A6 CXCL12 PNPLA3 TG COL15A1 SLA ABCC2 CHN2 MEPE PRAMEF11 PLCL1 NR4A2 DUSP4 KRT31 CNIH3 WHR1 KHDRBS3 PHKG1 PTGDS HBB CAPN11 CNR1 STK32B COL3A1 MPPED1 RPRM FGF9 FOS CAMK4 RBFOX2 NPY1R PTPRO ISLR CRYBB3 LMO3 ZNF74 ID2 POLM DCN R3HDM1 ATAT1 ENOX1 ASS1 ST18 CACNA1A TNIK DUSP8 PROM1 HSPA12A KIR2DL1 FAT4 EXTL3 PLPPR3 COL1A2 FEZF2 COL6A3 KRT19 CEBPD MVD EIF5A SLN NEUROD1 ADCY8 SPTBN2 SOCS2 SLIT1 CSRP2 AKR1B10 FBXW7 DRD5 AZU1
Column: srep32353-s4.xls-DS-Cerebellum-Cerebrum-Unnamed_13
Caption: Supplementary Table S3

Paper: PMC5009456
